Gene lists read by software from the paper's tables and supplementary files (Rummagene). Names were converted to human gene symbols, whatever the organism studied; row order is not kept.

Genes (1904): AAK1, AASDHPPT, ABAT, ABCA2, ABCG2, ABHD12, ABHD14A, ABHD16A, ABHD17A, ABHD17B, ABHD6, ABI2, ABTB2, ACBD5, ACBD7, ACER3, ACOT7, ACSBG1, ACSL6, ACTL6B, ACTR6, ACYP2, ADAM10, ADAM22, ADAMTS18, ADAP1, ADARB2, ADCK2, ADCY2, ADCY8, ADCYAP1R1, ADD2, ADGRA1, ADGRB1, ADGRB2, ADGRB3, ADGRL1, ADIPOR2, ADO, ADORA1, AFMID, AGA, AGAP1, AGAP2, AGAP3, AGPAT3, AGPAT4, AGPAT5, AGPS, AGTPBP1, AHCYL1, AIF1L, AIFM3, AIG1, AIRE, AJAP1, AK5, AKAIN1, AKAP11, AKIRIN1, AKTIP, ALAD, ALDH5A1, ALDH6A1, ALDH7A1, ALDOC, AMER2, AMER3, AMN1, AMPH, AMZ1, ANK2, ANK3, ANKH, ANKIB1, ANKRD13B, ANKRD18A, ANKRD40, ANKRD46, ANKRD65, ANKS1B, ANLN, ANO4, ANP32A, ANP32B, ANP32E, AP2B1, AP3B2, AP3M2, APBA1, APBA2, APBB1, APC, APC2, APIP, APLNR, APLP1, APP, AQP4, ARAP2, ARF3, ARFGEF3, ARHGAP12, ARHGAP21, ARHGAP22, ARHGAP33, ARHGAP5, ARHGDIG, ARHGEF2, ARHGEF37, ARHGEF4, ARL2, ARL6IP1, ARL8A, ARLN, ARMC1, ARNT2, ARPP19, ARRDC4, ARV1, ASB1, ASCC1, ASF1A, ASIC1, ASIC2, ASIC3, ASPA, ASPHD1, ASPNAT, ASTN1, ATAT1, ATCAY, ATG3, ATG4C, ATL1, ATOSB, ATOX1, ATP10B, ATP13A2, ATP1B1, ATP1B2, ATP2B2, ATP2C1, ATP6V0A1, ATP6V0E2, ATP6V1D, ATP6V1E1, ATP6V1G2, ATP8A1, ATP9A, AZIN1, AZIN2, B3GAT1, B3GAT2, B3GAT3, B4GALNT4, B4GAT1, BAALC, BACE1, BARHL1, BBX, BCAN, BCAS1, BCL2L2, BEND6, BEST1, BFSP1, BHLHE41, BLOC1S1, BLOC1S2, BMI1, BMP7, BOK, BORCS5, BPGM, BRD7, BRF1, BRINP1, BRINP2, BRSK1, BRSK2, BSN, BSPH1, BTBD17, BTBD3, BTBD8, C10orf105, C10orf90, C11orf87, C12orf76, C14orf132, C18orf32, C19orf25, C19orf73, C1GALT1, C1QL1, C1QL2, C1QTNF4, C1orf122, C1orf198, C1orf216, C21orf91, C2CD4C, C2CD4D, C2orf69, C2orf76, C2orf80, C3orf70, C4orf33, C7orf25, C9orf40, C9orf78, C9orf85, CA10, CA11, CA14, CABCOCO1, CABP1, CABP7, CACNA1A, CACNA1B, CACNA1E, CACNA1G, CACNB4, CACNG2, CACNG3, CACNG4, CACNG5, CACNG7, CACNG8, CACYBP, CADM2, CADM4, CADPS, CALM1, CALM2, CALN1, CAMK2N1, CAMK2N2, CAMKV, CAMTA1, CAPN3, CARNS1, CASC3, CASD1, CASKIN1, CBLN1, CBLN2, CBR1, CBX1, CC2D1B, CCDC106, CCDC112, CCDC148, CCDC152, CCDC159, CCDC167, CCDC175, CCDC177, CCDC184, CCDC25, CCDC85A, CCDC88A, CCDC90B, CCDC92, CCER2, CCNE2, CCP110, CCSAP, CD47, CDC42EP1, CDH10, CDH20, CDH22, CDH8, CDIP1, CDK18, CDK19, CDK2AP1, CDK5, CDK5R1, CDKN1B, CDKN1C, CDR2L, CELF4, CELF5, CELSR2, CEND1, CENPB, CENPQ, CEP104, CEP15, CEP170, CEP78, CEP97, CERCAM, CERS1, CERS2, CES5A, CFAP126, CFDP1, CHADL, CHD1L, CHMP2B, CHMP5, CHN1, CHRM5, CHRNB2, CHST10, CHST2, CHST6, CHURC1, CINP, CIPC, CISD2, CIT, CLASP2, CLCN3, CLCN6, CLDN11, CLDND1, CLEC2L, CLEC9A, CLIP2, CLIP3, CLN8, CLNS1A, CLU, CLUL1, CLVS1, CLVS2, CMC2, CMTM5, CNDP1, CNDP2, CNGB1, CNIH2, CNMD, CNP, CNPY1, CNTN1, CNTN2, CNTNAP2, CNTNAP4, CNTNAP5, COA5, COBL, COL11A2, COL20A1, COL9A2, COL9A3, COLGALT2, COMMD9, COMT, COPS9, CORO2B, COX19, COX6A1, CPEB1, CPEB2, CPLX1, CPLX2, CPNE2, CPNE6, CPNE9, CPOX, CPT1C, CRB1, CRB2, CRBN, CREG2, CRIPT, CRTAM, CRYGA, CRYL1, CSMD1, CSMD2, CSMD3, CSPG5, CSTF2T, CTNNA2, CTNNA3, CTNND2, CTTNBP2, CTXN2, CX3CR1, CXCL11, CXXC5, CYB5D2, CYP46A1, CYP51A1, CYRIB, CYTH1, DAAM2, DAO, DAZAP2, DBI, DBNDD2, DBX2, DCAKD, DCK, DCLK2, DCTN1, DCTN4, DCTN6, DDHD1, DDHD2, DDR1, DEAF1, DEF8, DENND11, DENND5A, DESI1, DFFA, DHCR24, DHFR, DHFR2, DIP2B, DIPK1A, DIPK1C, DIRAS2, DIS3L, DLG1, DLG2, DLG4, DLGAP1, DLGAP3, DLL3, DMAC2L, DNAAF9, DNAH17, DNAH9, DNAJB2, DNAJC12, DNAJC15, DNAJC18, DNAJC6, DNAL1, DNER, DNM1, DNM3, DOCK1, DOCK10, DOCK3, DOHH, DOK6, DOLPP1, DPF1, DPP10, DPY19L1, DPY30, DPYSL2, DPYSL4, DPYSL5, DRC8, DRGX, DSCAM, DSCAML1, DST, DSTYK, DTD1, DTD2, DTNA, DTNB, DTX4, DUS4L, DYNC1I1, DYNC1I2, DYNC1LI2, DYNLL1, DYNLL2, ECE2, EDIL3, EEIG1, EFCAB14, EFHD1, EFR3B, EFS, EIF4E, EIF4E1B, ELAPOR2, ELAVL3, ELAVL4, ELFN2, ELMO1, ELMO2, ELOVL1, ELOVL2, ELOVL7, EMC10, EMC2, EMILIN2, EML2, EN2, ENDOD1, ENHO, ENKUR, ENO2, ENO4, ENOPH1, ENOX1, ENPP2, ENPP4, ENPP6, EPB41L1, EPB41L2, EPB41L3, EPM2A, EPN2, EPS15, ERBIN, ERC2, ERMN, ERMP1, ESF1, ETFRF1, ETNPPL, EVI2A, EVI5L, EXD2, EXOC5, FA2H, FABP7, FAHD2B, FAIM, FAIM2, FAM107A, FAM107B, FAM124A, FAM131B, FAM131C, FAM13C, FAM149B1, FAM161B, FAM163B, FAM168A, FAM169A, FAM171A1, FAM171B, FAM177A1, FAM178B, FAM181B, FAM217B, FAM219A, FAM221A, FAM222A, FAM228B, FAM229B, FAM234A, FAM47E, FAM81A, FAM90A1, FANCL, FAR1, FAXDC2, FBLL1, FBXL16, FBXO2, FBXO36, FBXO44, FBXO45, FBXO7, FBXW11, FBXW4, FCGR1A, FCHO1, FDFT1, FEZ1, FFAR1, FGF1, FGF20, FGF3, FGFBP3, FGFR1OP2, FGFR2, FHIT, FIS1, FLRT1, FLT3, FMN2, FMNL2, FN3K, FN3KRP, FNTA, FNTB, FOLH1, FOXB1, FOXN2, FRA10AC1, FRMD5, FRRS1L, FRS2, FRYL, FSD1, FSD1L, FSTL5, FTCDNL1, FUT8, FUT9, FXYD7, FYN, G6PC3, GAB1, GAB2, GABARAP, GABARAPL2, GABBR2, GABRA1, GABRA2, GABRA6, GABRB2, GABRD, GABRG1, GABRG2, GAD1, GAD2, GAL3ST1, GALC, GALNT13, GAP43, GAREM2, GAS2, GAS7, GATB, GBX2, GCSH, GDAP1, GDAP1L1, GDF1, GDF11, GDPD1, GET1, GFAP, GJC2, GLDN, GLRA1, GLRB, GLTP, GLUD1, GM2A, GMFB, GNA12, GNA13, GNA14, GNAI1, GNAO1, GNAQ, GNAZ, GNG13, GNG3, GNG7, GNL1, GNPTG, GOLGA7, GOLIM4, GPATCH11, GPC5, GPM6A, GPR137B, GPR137C, GPR151, GPR158, GPR162, GPR180, GPR19, GPR27, GPR37, GPR37L1, GPR45, GPR62, GPR75, GPR85, GPRC5B, GPRIN1, GPSM2, GRIA2, GRIA4, GRID1, GRID2, GRIK1, GRIK2, GRIK4, GRIN1, GRIN2B, GRIN3A, GRM1, GRM3, GRM4, GRM5, GRM7, GSDME, GSX1, GTF2H5, H2AX, H2AZ2, H2BC15, H2BC26, HABP4, HACD2, HACD3, HACE1, HAGHL, HAP1, HAPLN2, HAPLN4, HAVCR2, HBS1L, HCN2, HCRT, HCRTR2, HDAC11, HDDC2, HDGFL3, HDHD2, HECW1, HEPACAM, HES6, HHATL, HHIP, HHIPL1, HIGD1A, HINT3, HIP1, HIP1R, HIPK2, HIRIP3, HMGCLL1, HMSD, HMX1, HOMER3, HOXA2, HOXA4, HOXB5, HOXB7, HOXB8, HOXD1, HPCA, HPCAL4, HRAS, HRH3, HS3ST4, HS3ST5, HSBP1, HSD11B1L, HSD17B12, HSP90AA1, HSPA2, HTR1A, HTR5A, ICOSLG, IDI1, IDNK, IFI27L2, IFIT1, IFIT2, IFT80, IGDCC3, IGIP, IGLON5, IGSF11, IGSF21, IGSF8, IKZF5, IL17D, INA, INIP, INPP5F, INSYN2A, INTS13, IPO13, IQCE, IQCK, IQSEC3, ITCH, ITPK1, ITPKB, JAKMIP1, JAKMIP2, JAKMIP3, JAM3, JKAMP, JOSD2, JPH3, JPT2, KAT2B, KAZN, KBTBD11, KBTBD3, KBTBD6, KCNA1, KCNC1, KCND2, KCNG4, KCNH1, KCNH8, KCNIP1, KCNIP4, KCNJ10, KCNJ2, KCNJ6, KCNJ9, KCNK1, KCNK10, KCNK4, KCNK9, KCNMB4, KCNN1, KCNQ2, KCNQ3, KCTD2, KCTD4, KCTD6, KCTD7, KCTD8, KDSR, KHDC1, KIAA0319, KIAA0408, KIAA0513, KIAA0930, KIAA1755, KIDINS220, KIF13B, KIF1A, KIF1B, KIF1C, KIF21A, KIF25, KIF26B, KIF2A, KIF3A, KIF3B, KIF3C, KIF5A, KIF5B, KIF5C, KIF6, KIFAP3, KIFBP, KIRREL3, KLC1, KLHL1, KLHL2, KLHL32, KLHL35, KLHL5, KLK6, KLRC2, KLRC3, LACC1, LAMP5, LANCL1, LANCL2, LARP6, LCA5, LDLRAD3, LDLRAD4, LDLRAP1, LGALS16, LGI1, LGI3, LGR5, LHFPL3, LHFPL4, LHPP, LHX5, LIG4, LILRA4, LILRB4, LIMCH1, LIN54, LINGO1, LIPA, LIX1, LLGL1, LMBRD1, LMO2, LMTK1, LMTK3, LPAR1, LRAT, LRFN2, LRP1B, LRP2, LRRC3B, LRRC4B, LRRC4C, LRRC55, LRRC58, LRRC63, LRRC8B, LRRC8D, LRRCC1, LRRN1, LRRTM2, LRRTM3, LRTM2, LSAMP, LSS, LURAP1, LUZP2, LY6H, LYPD1, LYPLAL1, LYRM2, LYRM7, LZIC, MACIR, MAG, MAGI2, MAN2A1, MAN2A2, MANEAL, MAP1A, MAP1B, MAP1LC3A, MAP1LC3B, MAP2, MAP2K4, MAP3K10, MAP3K13, MAP4, MAP4K4, MAP6, MAP6D1, MAP7, MAP7D1, MAP9, MAPK10, MAPK8IP1, MAPK8IP2, MAPK8IP3, MAPK9, MAPRE2, MAPRE3, MAPT, MARCHF1, MARCHF2, MARCKSL1, MAST1, MATN1, MATR3, MBLAC2, MBNL2, MBOAT2, MBP, MCF2L, MCF2L2, MCM7, MCUR1, MDGA1, MDGA2, MED29, MEGF10, MEGF11, MEPE, METRN, METTL21A, METTL6, MFAP3L, MFF, MFRP, MFSD6, MGAT3, MGAT5, MGAT5B, MICU3, MIEN1, MIGA1, MINDY1, MINDY2, MINDY3, MKRN3, MLC1, MLLT11, MMD2, MOB3B, MOBP, MOCS2, MOG, MON1B, MORN4, MPC1, MPP2, MPPED1, MRFAP1, MRFAP1L1, MRGPRE, MRO, MRPL48, MRPS14, MSMO1, MT3, MTCL3, MTMR10, MTMR2, MTMR7, MTMR9, MTRF1L, MTSS2, MTURN, MTUS1, MTX2, MVB12B, MVK, MYCN, MYH15, MYO5A, MYO6, MYRF, MYRIP, MYT1, MYT1L, NACAD, NACC1, NACC2, NALCN, NALF1, NANOS3, NAP1L1, NAP1L4, NAP1L5, NAPB, NAPEPLD, NAPG, NBPF1, NCAM1, NCAM2, NCAN, NCDN, NDE1, NDRG1, NDRG2, NDRG3, NDST1, NECAB1, NECAB2, NEFM, NEMF, NENF, NEUROD1, NEUROD2, NEUROD6, NFASC, NFKBIB, NGRN, NHLH1, NHLH2, NICOL1, NIM1K, NINJ2, NIPA1, NIPAL3, NIPSNAP3A, NKAIN2, NKAIN4, NKIRAS1, NKX2-2, NKX2-8, NKX6-2, NLK, NLN, NLRP1, NME9, NMS, NMUR2, NOL4L, NOL7, NOS1AP, NOVA1, NOVA2, NPAS3, NPC1, NPFFR1, NPPC, NRBP2, NRG3, NRIP3, NRL, NRSN1, NRXN2, NSF, NSG2, NSL1, NSRP1, NT5DC1, NTAQ1, NTM, NTNG2, NTPCR, NTSR2, NUCKS1, NUDCD2, NUDT12, NUDT16, NUDT2, NUDT3, NUTM2D, NXPE3, OAZ2, OCIAD1, ODAPH, OGFRL1, OLFM3, OLIG1, OLIG2, OLR1, OMG, OPALIN, OPCML, OR13J1, OR2C1, OR2K2, OR2L13, OR2L2, OR2L3, OR2M4, OR2T4, OR5J2, OR6V1, OR7A5, OR8J1, OR9A2, OSBPL1A, OTOF, OTUD6B, OTUD7A, P2RX7, P2RY12, PAAF1, PACC1, PACS2, PACSIN1, PADI2, PAFAH1B2, PAIP2, PAIP2B, PAK5, PALD1, PALM, PALS1, PANX2, PAPSS1, PAQR3, PAQR4, PAQR6, PAQR8, PARP1, PAX6, PAXX, PCBP4, PCDH15, PCDH9, PCLO, PCSK6, PDE11A, PDE1C, PDE4B, PDE6B, PDE6D, PDE8A, PDXP, PDYN, PDZD7, PEA15, PEBP1, PEDS1, PET117, PEX10, PEX16, PEX5, PEX5L, PFDN1, PFDN2, PFDN4, PFN2, PGBD5, PGPEP1, PHACTR3, PHAF1, PHGDH, PHLPP1, PHYHIPL, PIANP, PIEZO2, PIGM, PIGP, PIGU, PIGX, PIN1, PINK1, PIP4K2A, PIP4P2, PIRT, PITHD1, PJA2, PKP4, PLA2G12A, PLA2G4C, PLAAT3, PLCL1, PLD1, PLD4, PLEKHA6, PLEKHB1, PLEKHB2, PLEKHH1, PLLP, PLPP2, PLPP4, PLPPR1, PLPPR3, PLPPR5, PMP2, PNMA2, PNMA8A, PNMA8B, PNPT1, POC1B, PODXL2, POGK, POLR2F, POLR2G, POLR2I, POLR2M, POLR3G, POLR3H, POMGNT1, PON2, POU3F2, POU3F3, POU4F1, PPA1, PPFIA2, PPM1H, PPP1R16B, PPP1R1B, PPP1R3E, PPP2CA, PPP2CB, PPP2R2B, PPP2R2C, PPP2R5B, PRCD, PRDM13, PRDX1, PRELID3A, PREPL, PREX1, PRKACB, PRKAR1B, PRKCG, PRKCZ, PRLH, PRMT2, PRNP, PRPSAP2, PRR18, PRR35, PRR5L, PRR7, PRTFDC1, PSAT1, PSD2, PSD3, PSEN1, PSIP1, PSMC3IP, PSME3IP1, PSPH, PSRC1, PSTK, PTGDS, PTGES3, PTK2, PTN, PTP4A2, PTPN11, PTPN5, PTPRA, PTPRD, PTPRN2, PTPRZ1, PURG, PVALB, PVRIG, PXK, PYCR2, QDPR, QKI, QTMAN, R3HCC1, RAB11FIP4, RAB18, RAB22A, RAB28, RAB30, RAB33B, RAB39A, RAB3A, RAB3C, RAB3IP, RAB40B, RAB4B, RAB5A, RAB5B, RAB6A, RAB6B, RAB6C, RABEP1, RABIF, RABL3, RAC1, RALA, RALGDS, RALGPS1, RALYL, RAMP3, RAP1GDS1, RAP2A, RAPGEF5, RASGEF1C, RASGRF1, RASGRF2, RASGRP3, RASL10A, RASSF2, RBM11, RBM48, RBSN, RBX1, RCAN1, RCBTB1, REEP2, REEP3, RELL1, RESP18, RFFL, RFTN2, RGS1, RGS11, RGS20, RGS7, RGS8, RHBDL1, RHBDL2, RHBDL3, RHOU, RIMKLA, RIMS3, RIPPLY2, RIT2, RLBP1, RMDN3, RND2, RNF11, RNF13, RNF130, RNF141, RNF144A, RNF157, RNF170, RNF182, RNF187, RNF208, RNF220, RNFT2, ROGDI, ROM1, RPE65, RPH3A, RPP25, RPRD1A, RPS6KA2, RPS6KA5, RPS6KC1, RPS6KL1, RTF2, RTKN, RTL6, RTN1, RTN3, RTN4, RTN4R, RTP1, RTP5, RUFY2, RUFY3, RUNDC3A, RUNDC3B, RXRG, RYBP, S100A1, S100B, S1PR5, SALL1, SALL2, SALL3, SAMD1, SAMD12, SAMD14, SAMD4A, SAMD8, SANBR, SAP18, SAPCD2, SARAF, SBK1, SC5D, SCAMP1, SCAMP4, SCAMP5, SCAPER, SCARB2, SCCPDH, SCD, SCD5, SCG3, SCG5, SCHIP1, SCIN, SCN1A, SCN2A, SCN2B, SCN3A, SCOC, SCRG1, SCRN1, SCRN3, SCRT2, SDHAF3, SEC11C, SEC14L5, SEC22C, SEC61A2, SEC62, SECISBP2L, SELENOI, SELENOP, SELENOT, SELENOW, SEMA4D, SEMA6A, SEMA7A, SEPTIN2, SEPTIN3, SEPTIN4, SEPTIN7, SEPTIN8, SERINC1, SERP2, SERPINI1, SEZ6, SEZ6L, SEZ6L2, SFR1, SFT2D1, SFXN5, SGK2, SGK3, SGMS1, SGPP1, SGSM1, SGTA, SGTB, SH3GL2, SH3GL3, SH3GLB2, SH3TC2, SHANK1, SHISA6, SHISA7, SHTN1, SIGLEC8, SIK3, SIRPA, SIRT2, SKA2, SKAP2, SKOR1, SKP1, SLAIN1, SLC11A2, SLC12A2, SLC12A5, SLC13A4, SLC16A8, SLC17A6, SLC18A3, SLC18B1, SLC1A2, SLC1A3, SLC22A15, SLC22A17, SLC22A23, SLC24A2, SLC25A13, SLC25A18, SLC25A33, SLC31A2, SLC32A1, SLC35A5, SLC35E3, SLC35F3, SLC35F4, SLC36A4, SLC38A12, SLC39A12, SLC44A1, SLC48A1, SLC4A10, SLC4A8, SLC5A11, SLC6A1, SLC6A11, SLC6A5, SLC6A9, SLC7A14, SLC8A2, SLC9A9, SLC9B2, SLCO1A2, SLCO3A1, SLF2, SLITRK1, SMIM13, SMIM17, SMIM18, SMIM29, SMIM8, SMOC1, SMOX, SNAP25, SNAP91, SNCA, SNCB, SNN, SNORC, SNPH, SNRNP27, SNRPN, SNTG1, SNU13, SNURF, SNX10, SNX24, SNX27, SNX29, SNX30, SNX32, SNX4, SNX6, SNX8, SOCS6, SOD1, SORCS2, SORCS3, SORT1, SOS2, SOWAHA, SOX1, SOX10, SOX11, SOX2, SOX8, SPAG16, SPAG9, SPAST, SPATA13, SPATA2, SPCS2, SPDL1, SPECC1, SPHK2, SPINK8, SPIRE1, SPOCK1, SPOCK2, SPOCK3, SPP1, SPTBN4, SPTLC2, SPX, SQLE, SRARP, SRD5A3, SRGAP3, SRI, SRP9, SRPK2, SRRM4, SS18L2, ST13, ST18, ST3GAL5, ST6GALNAC3, ST8SIA1, STAM, STAMBP, STARD3NL, STH, STK32C, STK39, STMN1, STMN2, STMN3, STMN4, STOML1, STOX2, STRN, STX1B, STX7, STXBP1, STXBP3, STXBP6, SUGT1, SULT4A1, SV2A, SVBP, SVIP, SYN3, SYNDIG1, SYNDIG1L, SYNGR3, SYNJ1, SYNJ2, SYNPR, SYPL1, SYT1, SYT11, SYT2, SYT3, SYT4, SYT6, SYT9, TAC3, TACR3, TAF13, TAFA1, TAFA4, TAGLN3, TAPT1, TARS3, TAS2R39, TATDN3, TBC1D10B, TBC1D12, TBC1D5, TBC1D9B, TBCB, TCAIM, TCEANC2, TCFL5, TDRD7, TECPR2, TECR, TERF2IP, TESK2, TEX2, TF, TFAP2E, TFEB, TFPT, TGFA, THAP10, THAP2, THAP5, THRA, TIAM1, TJAP1, TJP2, TLCD5, TLL2, TLX3, TM6SF1, TMA7, TMC1, TMC6, TMC7, TMCC1, TMCC2, TMCC3, TMEFF1, TMEFF2, TMEM106B, TMEM121, TMEM125, TMEM126B, TMEM128, TMEM132A, TMEM132D, TMEM132E, TMEM139, TMEM144, TMEM145, TMEM14A, TMEM151A, TMEM151B, TMEM163, TMEM165, TMEM169, TMEM170B, TMEM178A, TMEM179, TMEM184B, TMEM196, TMEM219, TMEM229A, TMEM230, TMEM235, TMEM244, TMEM271, TMEM273, TMEM278, TMEM33, TMEM42, TMEM59, TMEM59L, TMEM63A, TMEM74, TMEM9B, TMIE, TMIGD3, TMOD2, TMTC2, TMTC4, TMX2, TNFRSF21, TNKS, TNR, TOMM20, TP53INP2, TP53TG5, TPD52, TPGS2, TPPP, TPPP3, TPRN, TRAK2, TRAM1L1, TRAPPC13, TRAPPC2L, TREM2, TRIM2, TRIM23, TRIM41, TRIM46, TRIM59, TRIM62, TRIM67, TRIM69, TRIM9, TRPM2, TRPM3, TRPM6, TRPV5, TRUB2, TSC22D4, TSEN15, TSLIG3B, TSN, TSPAN15, TSPAN5, TSPYL4, TTBK1, TTC1, TTC9B, TTLL1, TTLL11, TTLL7, TTLL9, TTYH1, TTYH2, TUBA1A, TUBA1B, TUBB2A, TUBB2B, TUBB3, TUBB4A, TUBG2, TULP4, TXNDC16, TXNL4A, TYRO3, UBAP1L, UBB, UBE2E1, UBE2L3, UBL3, UCHL1, UCN, UEVLD, UFM1, UGT8, ULK2, UNC13C, UNC5B, UNC5C, UNCX, UPF3A, UQCC6, URI1, USE1, USF2, USH1C, USP30, USP31, USP46, USP54, UTS2, VAMP1, VAMP2, VAMP3, VAPA, VAPB, VASH1, VAT1L, VAX1, VPS41, VPS8, VSNL1, VSTM2A, VSTM2B, VSX1, VSX2, VTI1B, VWC2L, VXN, WASF1, WASF3, WBP2, WDFY3, WDR45B, WDR47, WDR49, WDR7, WIPF1, WNK1, WNT7A, WSB2, WSCD1, WWOX, YIF1B, YPEL4, YWHAE, YWHAQ, ZBED11, ZBTB14, ZBTB41, ZBTB47, ZBTB8B, ZCCHC17, ZCCHC24, ZCRB1, ZDHHC14, ZDHHC17, ZDHHC2, ZDHHC20, ZDHHC22, ZEB2, ZFAND2A, ZFP1, ZFP14, ZFP57, ZFP69, ZFP90, ZFR, ZFYVE16, ZFYVE19, ZIC1, ZIC2, ZIC4, ZIC5, ZMYND11, ZNF138, ZNF189, ZNF24, ZNF260, ZNF285, ZNF326, ZNF365, ZNF404, ZNF415, ZNF428, ZNF429, ZNF470, ZNF536, ZNF565, ZNF568, ZNF583, ZNF610, ZNF621, ZNF652, ZNF664, ZNF680, ZNF708, ZNF713, ZNF738, ZNF853, ZNF883, ZP2, ZSCAN32, ZSWIM6, ZSWIM9
Column: 41467_2020_20087_MOESM11_ESM.xlsx-Supplementary_Data_8B-FinucaneSEG_Brain_Spinal_cord_cervical_c-1
Caption: S-LDSC. We determined that the non-coding annotations retained the bulk of the overall signals (**8**)  Supplementary Dataset 8

Genes (1910): AAK1, AASDHPPT, ABAT, ABCB9, ABCC10, ABCC5, ABCC8, ABCG4, ABHD10, ABHD14A, ABHD17A, ABHD6, ABHD8, ABI2, ABLIM1, ACAP3, ACBD7, ACD, ACHE, ACOT7, ACP7, ACSL6, ACTL6B, ACTR3B, ACVR2B, ADAM11, ADAM22, ADAM23, ADAMTS16, ADAMTS18, ADCY1, ADCY8, ADCYAP1R1, ADD2, ADGRA1, ADGRB1, ADGRB2, ADGRB3, ADGRL1, ADORA1, AFF3, AGAP1, AGAP2, AGAP3, AGAP4, AGK, AGO1, AGPAT4, AHI1, AIFM3, AJM1, AKAIN1, AKAP11, AKAP5, AKAP8L, ALDH5A1, ALDOC, ALKBH4, ALS2, AMER2, AMER3, AMIGO1, AMPH, ANK1, ANK2, ANK3, ANKH, ANKLE1, ANKRD13B, ANKRD13C, ANKRD18B, ANKRD34C, ANKRD46, ANKRD6, ANKS1B, ANKS3, ANKS6, ANKZF1, ANO8, ANP32A, ANP32E, AP1G2, AP2A2, AP3B2, AP3M2, AP4B1, APBA1, APBA2, APBB1, APC, APC2, APLP1, APMAP, ARB2A, ARFGEF3, ARHGAP21, ARHGAP26, ARHGAP44, ARHGDIG, ARHGEF10L, ARHGEF11, ARHGEF33, ARHGEF7, ARK2C, ARL3, ARL6IP1, ARMC8, ARNT2, ARPP21, ARVCF, ASIC1, ASIC2, ASIC3, ASNS, ASPHD1, ASPHD2, ASPNAT, ASTN1, ASTN2, ATCAY, ATF2, ATG16L1, ATG4C, ATL1, ATOH7, ATP13A2, ATP1A3, ATP1B2, ATP2B1, ATP2B2, ATP6V0A1, ATP6V0C, ATP6V0E2, ATP6V1A, ATP6V1B2, ATP6V1C1, ATP6V1G2, ATP8A2, ATP9A, ATXN7L3B, AVIL, B3GAT3, B3GNT4, B4GALNT1, B4GALNT4, B4GALT6, B4GAT1, BAALC, BAG4, BARHL1, BARHL2, BCAN, BCL7A, BEGAIN, BEND6, BHLHA9, BHLHE22, BICD1, BICRAL, BIVM, BMERB1, BPTF, BRAF, BRD1, BRF1, BRICD5, BRINP1, BRINP3, BRSK1, BRSK2, BSCL2, BSN, BSPH1, BTBD17, BTBD2, BTBD3, BTRC, C11orf68, C11orf87, C12orf76, C14orf132, C16orf86, C18orf32, C19orf73, C19orf81, C1QL2, C1QL3, C1QTNF4, C1orf35, C20orf203, C20orf204, C2CD2L, C2CD5, C2orf80, C3orf18, C3orf49, C4orf33, C6orf136, C9orf72, CA10, CA11, CABIN1, CABP1, CABP7, CACNA1A, CACNA1B, CACNA1E, CACNA1G, CACNA1I, CACNB3, CACNB4, CACNG2, CACNG3, CACNG7, CACNG8, CACYBP, CADM1, CADM2, CADM3, CADPS, CADPS2, CALB2, CALHM1, CALM1, CALM2, CALM3, CALN1, CAMK1D, CAMK2B, CAMK2D, CAMK2N2, CAMK4, CAMKK1, CAMKK2, CAMSAP1, CAMSAP2, CAMTA1, CAMTA2, CAPRIN2, CARMIL3, CARNMT1, CASD1, CASKIN1, CATSPER2, CBFA2T3, CBLN1, CBLN3, CBX1, CC2D1A, CCDC106, CCDC175, CCDC177, CCDC184, CCDC82, CCDC85C, CCDC88B, CCN6, CCNG2, CCNJL, CCNP, CCP110, CCR10, CCSAP, CD47, CDC42BPA, CDC42BPG, CDC7, CDH10, CDH15, CDH18, CDH22, CDH24, CDH7, CDIP1, CDK14, CDK19, CDK5, CDK5R1, CDK5R2, CDKN1B, CDR2L, CDS2, CDYL2, CECR2, CELF1, CELF3, CELF4, CELF5, CELSR3, CEND1, CENPT, CENPV, CEP15, CEP170, CEP170B, CEP250, CEP295, CEP78, CEP97, CER1, CERS1, CERS5, CES4A, CFAP298, CFAP74, CGREF1, CHAD, CHD5, CHD7, CHD8, CHGB, CHN1, CHRD, CHRNA6, CHRNB2, CHRNB3, CHST10, CIAO3, CIC, CIPC, CIT, CKMT1A, CKMT1B, CLASP1, CLASP2, CLDN6, CLDN9, CLEC2L, CLIP2, CLIP3, CLK4, CLSTN1, CLSTN3, CLVS1, CLVS2, CNDP1, CNIH2, CNNM1, CNNM3, CNOT2, CNOT6, CNPY1, CNRIP1, CNTN1, CNTN2, CNTN6, CNTNAP1, CNTNAP2, CNTNAP4, CNTNAP5, COA5, COG1, COG2, COL11A2, COL13A1, COL27A1, COLGALT2, CORO2B, CPE, CPEB3, CPLX1, CPLX2, CPLX4, CPNE6, CPNE9, CPT1C, CRAMP1, CRB1, CRHR1, CRMP1, CROCC, CRTAM, CRTC1, CRYGS, CRYM, CSMD1, CSMD2, CSMD3, CSPG5, CSRNP2, CTBP1, CTNNA2, CTNND2, CTXN2, CUX1, CXXC1, CXXC5, CYB561D1, CYFIP2, CYP26B1, DAB1, DAB2IP, DAGLA, DAO, DBNDD1, DBP, DCTN1, DCTN3, DCUN1D2, DDHD2, DDX51, DDX56, DEAF1, DEF8, DENND5B, DENND6B, DFFB, DGCR8, DGKE, DGKG, DGKQ, DHDDS, DHPS, DHRS13, DIP2B, DIPK1B, DIPK2A, DIRAS2, DISP2, DKK4, DLG1, DLG2, DLG4, DLGAP1, DLGAP3, DMTN, DMXL2, DNAJB2, DNAJC12, DNAJC18, DNAJC5, DNAJC6, DNAJC9, DNER, DNM1, DNM1L, DNM3, DOC2A, DOC2B, DOCK3, DOK6, DOP1A, DOP1B, DPF1, DPF3, DPH1, DPP6, DPYSL2, DPYSL5, DRAXIN, DROSHA, DSTYK, DTNA, DTX3, DUSP8, DYNC1H1, DYNC1I1, DYNLL2, DZIP1, ECE2, EDC4, EEIG2, EFR3A, EFR3B, EHMT2, EID2B, EIF4A2, EIF4E, EIF4E1B, ELAVL2, ELAVL3, ELAVL4, ELMO1, ELMO2, ELMOD1, ELP4, EMC9, EME2, EML5, EML6, EN2, ENHO, ENO2, ENOPH1, ENTREP2, EOMES, EPB41, EPB41L1, EPB41L3, EPB41L5, EPDR1, EPHB1, EPM2AIP1, ERAL1, ERBB4, ERC1, ERC2, ERCC3, ERICH3, ERMN, ERVV-1, ESPNL, ETV1, EVI5L, EVL, EXOSC10, EZH1, FAAP100, FABP7, FADS6, FAIM2, FAM107A, FAM110B, FAM131A, FAM131B, FAM131C, FAM133B, FAM135B, FAM153A, FAM163B, FAM168A, FAM169A, FAM171A2, FAM171B, FAM181B, FAM216A, FAM217B, FAM219A, FAM234B, FAM241B, FAM43B, FAM50B, FAM78B, FAM90A1, FANCC, FANCG, FAT2, FAXC, FBLL1, FBRSL1, FBXL16, FBXL18, FBXL6, FBXO11, FBXO2, FBXO27, FBXO3, FBXO31, FBXO41, FBXO44, FBXO45, FBXW11, FBXW7, FEZ1, FGF17, FGF20, FGF3, FGF9, FIZ1, FKBP1B, FLCN, FLT3, FLVCR1, FLYWCH1, FMN2, FN3K, FNDC9, FOXD4, FOXD4L1, FOXD4L3, FOXN2, FOXRED1, FOXRED2, FRG2, FRG2B, FRMD5, FRRS1L, FRS3, FSD1, FSD1L, FSTL4, FSTL5, FUT9, FZD3, FZD7, FZR1, GABARAPL2, GABBR1, GABBR2, GABRA1, GABRA2, GABRA6, GABRB2, GABRB3, GABRD, GABRG1, GABRG2, GAD1, GAD2, GALNT13, GALNT17, GALNT7, GALNT9, GALR3, GAP43, GARNL3, GAS7, GATAD2B, GATD1, GBX2, GCSAML, GDAP1, GDAP1L1, GDF1, GDPD1, GET1, GFAP, GFER, GFOD1, GFOD2, GGT7, GIT2, GLB1L3, GLCE, GLMN, GLRA1, GLRB, GLS2, GMFB, GNAO1, GNAZ, GNB1, GNB3, GNB5, GNG13, GNG3, GNG4, GNG7, GNL1, GNPDA2, GNRH2, GOLGA7B, GOLGA8A, GP6, GPAT4, GPATCH8, GPBP1, GPD2, GPHN, GPLD1, GPM6A, GPR12, GPR137C, GPR148, GPR158, GPR162, GPR19, GPR22, GPR37L1, GPR61, GPR62, GPR83, GPR85, GPRC5B, GPRIN1, GPRIN3, GPSM1, GRAMD1B, GRIA1, GRIA2, GRIA4, GRID2, GRID2IP, GRIK2, GRIK5, GRIN1, GRIN2A, GRIN2C, GRM1, GRM3, GRM4, GRM5, GSK3A, GSK3B, GSX1, GTF2A1, GTF2F1, GTF3C4, GTF3C5, GUCA1B, GVQW3, H2AC25, H2AZ2, H2BC26, HACD3, HACE1, HAGHL, HAPLN2, HARS1, HCN1, HCN2, HCN3, HCRT, HDHD2, HECTD4, HECW1, HERC1, HERC3, HES7, HHIPL1, HID1, HINFP, HIPK1, HIVEP2, HLTF, HMGCLL1, HNRNPUL2, HPCA, HPCAL1, HPCAL4, HPS4, HRH3, HS3ST1, HS3ST4, HSD11B1L, HSF4, HTR5A, HYCC2, HYPK, ICA1L, IDNK, IDUA, IFNA1, IFNA21, IFNA8, IFT20, IGDCC3, IGFL4, IGIP, IGLON5, IGSF21, IGSF8, IL16, IMMP1L, INA, INPP4A, INPP5F, INSM1, INTS11, IP6K1, IPCEF1, IQSEC3, IRF2BP1, IRGQ, ITFG1, JAKMIP2, JAKMIP3, JARID2, JMJD1C, JMJD7, JPH3, JPH4, KANSL1, KAT8, KAZN, KBTBD11, KBTBD6, KBTBD7, KCNA1, KCNA2, KCNAB3, KCNC1, KCNC3, KCNC4, KCND2, KCND3, KCNH1, KCNH3, KCNIP1, KCNIP4, KCNJ10, KCNJ12, KCNJ3, KCNJ6, KCNJ9, KCNK1, KCNK10, KCNK12, KCNK4, KCNK9, KCNN1, KCNQ2, KCNT1, KCTD2, KCTD6, KCTD8, KDM4C, KHDC1, KHDC3L, KIAA0319, KIAA0408, KIAA0513, KIAA1549L, KIAA1614, KIDINS220, KIF1A, KIF1B, KIF21A, KIF25, KIF26B, KIF3A, KIF3C, KIF5A, KIF5C, KIFAP3, KIFBP, KIFC2, KIRREL3, KLC1, KLC2, KLF13, KLHDC10, KLHDC3, KLHL1, KLHL22, KLHL3, KLHL32, KMT2A, KMT5B, KMT5C, KNDC1, KPNA5, KPTN, KRABD5, KRT222, KRTAP5-1, KSR2, KYAT1, L3MBTL1, LANCL1, LANCL2, LCMT1, LCN8, LDLRAD4, LDLRAP1, LETM2, LGALS16, LGI1, LGI3, LHFPL3, LHFPL4, LHX5, LIN37, LIN52, LIN7A, LIN7C, LINGO1, LMTK2, LMTK3, LONRF2, LPCAT4, LRCH1, LRFN1, LRFN2, LRFN4, LRIT3, LRP2BP, LRRC37B, LRRC3B, LRRC4, LRRC45, LRRC49, LRRC4B, LRRTM2, LRRTM3, LRTM2, LSAMP, LSM14B, LUC7L3, LY6G5C, LYSMD2, LZTS3, MAB21L1, MACO1, MACROH2A2, MADD, MAGI1, MAMDC4, MANEAL, MANSC4, MAP1A, MAP1B, MAP1LC3A, MAP1LC3B, MAP1LC3B2, MAP2, MAP2K1, MAP2K4, MAP3K10, MAP3K12, MAP3K21, MAP3K9, MAP6D1, MAP7, MAPK1, MAPK10, MAPK11, MAPK8, MAPK8IP2, MAPK8IP3, MAPK9, MAPKBP1, MAPRE2, MAPRE3, MAPT, MARCHF9, MARK3, MAST1, MATCAP1, MATCAP2, MATR3, MAU2, MBLAC1, MBLAC2, MCF2L, MCF2L2, MCTP1, MCU, MDGA1, MED12L, MEGF10, MEGF11, MEGF8, METTL6, MGAT3, MGAT4A, MGAT5B, MGRN1, MICAL2, MICAL3, MICU1, MICU2, MICU3, MIF, MINAR1, MINDY2, MISP3, MIXL1, MKKS, MKRN2OS, MLC1, MLF2, MLLT11, MLST8, MMP24, MOAP1, MOBP, MOG, MORN1, MOSMO, MPHOSPH9, MPP2, MPP3, MPP4, MREG, MRFAP1L1, MRNIP, MRPL48, MRPS5, MSRA, MT3, MTBP, MTCL1, MTCL2, MTCL3, MTERF4, MTG2, MTMR4, MTMR7, MTMR9, MTNR1A, MTSS2, MTURN, MTUS1, MUTYH, MXD4, MYO5A, MYPOP, MYRIP, MYT1, MYT1L, MZT1, NAA16, NACAD, NALCN, NALF1, NANOS3, NAP1L5, NAPA, NAPB, NAPEPLD, NAPG, NAT14, NBEA, NCAN, NCAPH2, NCDN, NCOA6, NCR3LG1, NDFIP1, NDRG3, NDRG4, NDST3, NDUFA10, NECAP1, NEFM, NEIL1, NELL2, NETO2, NEURL1, NEURL4, NEUROD1, NEUROD2, NEUROD6, NF2, NFIX, NHLH1, NHLH2, NINL, NIPA1, NIPAL3, NISCH, NKAIN1, NKAIN2, NKAPD1, NKIRAS1, NKX6-3, NLGN1, NLGN2, NME9, NMNAT2, NOL4, NOS1AP, NOVA1, NOVA2, NPAS3, NPDC1, NPFF, NPFFR1, NPIPA1, NPIPA2, NPIPA3, NPIPA5, NPIPA8, NPM2, NPRL2, NPTX1, NPTXR, NR1D2, NR2C1, NRCAM, NREP, NRF1, NRG2, NRG4, NRIP2, NRIP3, NRN1, NRN1L, NRSN1, NRSN2, NRXN1, NRXN2, NRXN3, NSD1, NSD3, NSF, NSG1, NSG2, NTM, NTSR2, NUDCD3, NUDT17, NUDT3, NUP85, NXPH4, NYAP1, NYAP2, NYNRIN, OBI1, OCIAD1, OCM, OGDHL, OLA1, OLFM1, OLFM3, OLIG1, OLIG2, OMG, OPALIN, OPCML, OPRK1, OR1F1, OR2L13, ORC4, OSBP2, OSBPL2, OSGEP, OTUB1, OTUD3, OTUD7A, OTX2, P2RX4, P4HTM, PABPN1, PABPN1L, PACS2, PACSIN1, PAFAH1B1, PAFAH1B2, PAFAH1B3, PAG1, PAIP2, PAK1, PAK5, PANK3, PANX2, PAQR6, PARD6A, PARP2, PATJ, PAX6, PAXIP1, PBOV1, PCBP3, PCBP4, PCLO, PCMTD2, PCNX2, PCSK9, PCYOX1L, PDC, PDE1A, PDE6C, PDIA2, PDIK1L, PDK2, PDPK1, PDXP, PDZD7, PELI3, PER3, PFN2, PGAP4, PGBD1, PGBD5, PGP, PHACTR3, PHF24, PHTF1, PHYHIP, PHYHIPL, PI4KA, PIANP, PIK3C3, PIK3CB, PIK3R3, PIN1, PIP5K1B, PIP5K1C, PISD, PITHD1, PITPNM3, PKD1, PKIB, PKP4, PLA2G4B, PLCB4, PLCG1, PLCH2, PLCL2, PLCXD3, PLD5, PLD6, PLEKHA6, PLEKHB1, PLEKHB2, PLEKHD1, PLEKHG5, PLGLB1, PLK5, PLPP4, PLPPR1, PMS2, PNMA2, PNMA8A, PODXL2, POGZ, POLB, POLE, POLR3A, POLR3F, POMGNT2, POMT1, POU2F1, POU3F3, POU6F1, PPEF2, PPFIA2, PPFIA3, PPFIA4, PPIAL4G, PPIP5K1, PPM1D, PPM1H, PPME1, PPP1R17, PPP1R37, PPP1R3E, PPP1R9B, PPP2CA, PPP2R2C, PPP2R2D, PPP2R5B, PPP2R5D, PPP3CA, PPP3CB, PPP3R1, PPP6R2, PRCD, PRDM10, PRDM12, PREPL, PRKACB, PRKAR1B, PRKCE, PRKCG, PRKCZ, PRKRIP1, PRMT7, PRMT8, PRNP, PRPF19, PRPF38B, PRPF39, PRPF6, PRPSAP2, PRR3, PRR35, PRR36, PRRT1, PRRT2, PRRT3, PSD2, PSD3, PSIP1, PSPN, PTCH1, PTH2, PTK2B, PTOV1, PTPN4, PTPRA, PTPRD, PTPRN, PTPRR, PTPRZ1, PURB, PURG, PVALB, PWWP2A, PWWP3A, PYDC1, QDPR, QSOX2, R3HDM1, R3HDM2, RAB11FIP3, RAB11FIP4, RAB15, RAB26, RAB33B, RAB37, RAB39A, RAB3A, RAB3C, RAB3IP, RAB40B, RAB6A, RAB6B, RABL6, RAC3, RADIL, RALGAPA1, RALGDS, RALGPS1, RALYL, RANBP10, RAP1GAP2, RAP1GDS1, RAPGEF4, RAPGEF6, RASGEF1A, RASGEF1C, RASGRF1, RASGRP1, RBAK, RBFOX1, RBFOX2, RBFOX3, RBM48, RBM4B, RBSN, RC3H1, RCAN3, RCE1, RCHY1, RCOR2, REEP2, RELL2, RELN, REPS1, RETREG2, REV1, REX1BD, RGS11, RGS17, RGS7, RGS7BP, RHBDL1, RHBDL3, RHBG, RHO, RIC3, RIMKLA, RIMS1, RIMS3, RIMS4, RIPPLY2, RIT2, RMND5A, RNF103, RNF112, RNF144A, RNF146, RNF175, RNF182, RNF187, RNF208, RNF212, RNF215, RNF220, RNF41, RNF8, RNFT2, RNPS1, ROGDI, RPAP2, RPH3A, RPRML, RPS6KA4, RPS6KL1, RRH, RSAD1, RSBN1, RSKR, RSRC1, RTEL1, RTF1, RTN1, RTN3, RTN4R, RUBCN, RUFY2, RUFY3, RUNDC3A, RUNDC3B, RUNX1T1, RUSC1, SAFB2, SALL2, SAMD10, SAMD12, SAMD14, SANBR, SBK1, SCAI, SCAMP1, SCAMP5, SCD5, SCG3, SCG5, SCGN, SCN1A, SCN1B, SCN2A, SCN2B, SCN3A, SCN4B, SCN8A, SCNN1D, SCOC, SCRN1, SCRT2, SDHAF1, SEC31B, SEC61A2, SEL1L3, SELENOI, SELENOO, SEMA4F, SEMA6B, SENP5, SEPTIN3, SEPTIN4, SEPTIN5, SEPTIN8, SERGEF, SERINC1, SERP2, SETD6, SEZ6, SEZ6L, SEZ6L2, SFI1, SFXN1, SFXN3, SFXN5, SGSM1, SGTB, SH3BP5L, SH3GL2, SHANK1, SHANK3, SHF, SHISA6, SHISA7, SHISA8, SIAH3, SIDT1, SIK3, SIPA1L1, SIRPA, SKA2, SKI, SKIC3, SKOR1, SLAIN1, SLC10A5, SLC12A5, SLC16A14, SLC17A7, SLC1A2, SLC1A3, SLC1A6, SLC22A17, SLC22A31, SLC24A2, SLC24A5, SLC25A22, SLC25A27, SLC25A41, SLC26A5, SLC2A11, SLC32A1, SLC35B4, SLC35F3, SLC35F4, SLC35G2, SLC36A1, SLC36A4, SLC41A3, SLC45A1, SLC4A10, SLC4A1AP, SLC66A1, SLC68A1, SLC6A1, SLC6A15, SLC6A17, SLC6A5, SLC6A7, SLC7A14, SLC8A2, SLC9A5, SLC9B2, SLCO1A2, SLF1, SLX4, SMG7, SMIM13, SMIM17, SMIM18, SMIM8, SNAP25, SNAP91, SNCA, SNCB, SNN, SNPH, SNRNP48, SNRNP70, SNRPN, SNTG1, SNU13, SNURF, SNX27, SNX30, SNX32, SOCS5, SORCS3, SOWAHA, SOX1, SP4, SPAST, SPATA2, SPATS2, SPHKAP, SPIRE2, SPMIP1, SPOCK1, SPOCK2, SPOCK3, SPOUT1, SPRN, SPSB3, SPTAN1, SPTBN2, SPTBN4, SRGAP3, SRRM3, SRRM4, SS18L1, SSTR2, SSTR4, SSX2IP, ST18, ST8SIA1, ST8SIA3, ST8SIA5, STH, STMN1, STMN2, STMN3, STMN4, STOX2, STRC, STRIP1, STX1A, STX1B, STX6, STXBP1, STXBP5L, SUGP1, SUGP2, SUGT1, SULT4A1, SV2A, SV2B, SVOP, SYBU, SYNDIG1, SYNE1, SYNE4, SYNGR1, SYNGR3, SYNJ1, SYNPR, SYT1, SYT11, SYT12, SYT13, SYT2, SYT3, SYT4, SYT7, SYT9, TADA1, TAFA5, TAGLN3, TAOK3, TARBP1, TARBP2, TAS2R19, TAS2R4, TBC1D24, TBC1D30, TBC1D31, TBC1D9, TCEA2, TCERG1, TCF4, TDRD6, TDRKH, TECTA, TEF, TELO2, TERF2, TERF2IP, TFAP2E, TFAP4, TFPT, THAP10, THAP2, THOP1, THRA, THUMPD2, TIAM1, TIGD3, TLCD3B, TLE2, TLE5, TLL1, TLX3, TM2D3, TMC2, TMC7, TMCC1, TMCC2, TMEFF1, TMEM120B, TMEM121B, TMEM132A, TMEM132E, TMEM145, TMEM14A, TMEM151A, TMEM151B, TMEM163, TMEM169, TMEM170B, TMEM175, TMEM178A, TMEM183A, TMEM198, TMEM229B, TMEM235, TMEM240, TMEM25, TMEM266, TMEM271, TMEM59L, TMEM63C, TMEM74, TMEM81, TMOD2, TMTC4, TNFRSF25, TNK2, TNKS, TNPO2, TNR, TNRC6A, TNRC6B, TNRC6C, TOGARAM1, TOLLIP, TOP2B, TP73, TPCN1, TPD52, TPPP, TPRN, TRANK1, TRAPPC6B, TRHDE, TRIM11, TRIM17, TRIM2, TRIM23, TRIM3, TRIM32, TRIM37, TRIM46, TRIM52, TRIM62, TRIM67, TRIM7, TRIM9, TRMT9B, TRPM2, TRPM3, TSC1, TSC2, TSEN54, TSLIG3B, TSLIG3C, TSPAN5, TSPAN9, TSPOAP1, TSPYL1, TSPYL4, TTBK1, TTC19, TTC3, TTC39B, TTC7B, TTC9B, TTYH1, TTYH3, TUBA8, TUBB2A, TUBB2B, TUBB3, TUBB4A, TUBE1, TUBG2, TUBGCP4, TUBGCP6, TULP4, TXNDC16, TXNRD2, TYRO3, UBALD1, UBAP1L, UBASH3B, UBE2K, UBE2O, UBE2QL1, UBN2, UBTD2, UBXN2B, UCHL1, UCHL5, UCK1, UCKL1, ULK2, ULK3, UNC13A, UNC13C, UNC5A, UNC5B, UNC79, UNC80, UNCX, UNKL, UPF3A, URGCP, USP22, USP24, USP3, USP33, USP45, USP46, USP48, VAMP2, VARS2, VAT1L, VAX2, VN1R1, VPS26B, VPS33B, VPS37D, VPS45, VPS50, VPS53, VSNL1, VSTM2B, VSX1, VWA5B2, VWC2, WAC, WASF1, WASF3, WBP2, WDFY3, WDR17, WDR18, WDR33, WDR47, WDR7, WDR82, WDR83, WFIKKN1, WRNIP1, WSCD1, WSCD2, XKR7, YEATS2, YJEFN3, YPEL3, YPEL4, YWHAE, YWHAQ, ZBED11, ZBED8, ZBTB11, ZBTB18, ZBTB35, ZBTB41, ZBTB46, ZBTB7A, ZBTB8B, ZC3H8, ZDBF2, ZDHHC11, ZDHHC11B, ZDHHC14, ZDHHC17, ZDHHC2, ZDHHC21, ZDHHC22, ZFP1, ZFP2, ZFP30, ZFP37, ZFP82, ZFPM2, ZFYVE27, ZFYVE28, ZFYVE9, ZGLP1, ZIC1, ZIC2, ZIC4, ZIC5, ZIK1, ZKSCAN5, ZNF112, ZNF133, ZNF175, ZNF195, ZNF221, ZNF222, ZNF248, ZNF25, ZNF250, ZNF251, ZNF253, ZNF285, ZNF286A, ZNF30, ZNF302, ZNF304, ZNF329, ZNF334, ZNF337, ZNF33A, ZNF33B, ZNF34, ZNF346, ZNF365, ZNF37A, ZNF382, ZNF385B, ZNF415, ZNF418, ZNF419, ZNF420, ZNF439, ZNF441, ZNF445, ZNF461, ZNF470, ZNF484, ZNF491, ZNF493, ZNF497, ZNF510, ZNF519, ZNF521, ZNF528, ZNF529, ZNF530, ZNF532, ZNF534, ZNF536, ZNF540, ZNF547, ZNF549, ZNF551, ZNF554, ZNF556, ZNF566, ZNF568, ZNF569, ZNF576, ZNF579, ZNF585A, ZNF593, ZNF596, ZNF600, ZNF605, ZNF614, ZNF620, ZNF638, ZNF653, ZNF671, ZNF681, ZNF692, ZNF709, ZNF721, ZNF732, ZNF738, ZNF74, ZNF77, ZNF772, ZNF776, ZNF785, ZNF793, ZNF804A, ZNF814, ZNF821, ZNF835, ZNF843, ZNF91, ZNG1F, ZP2, ZSCAN10, ZSCAN30
Column: 41467_2020_20087_MOESM11_ESM.xlsx-Supplementary_Data_8B-FinucaneSEG_Brain_Cerebellar_Hemisphere
Caption: S-LDSC. We determined that the non-coding annotations retained the bulk of the overall signals (**8**)  Supplementary Dataset 8

Paper: PMC7721881 (part 23 of 81)
